Paper: PMC10601136
Gene lists read by software from the paper's tables and supplementary files (Rummagene). Names were converted to human gene symbols, whatever the organism studied; row order is not kept.

Column: 13058_2023_1731_MOESM5_ESM.docx-6-Gene_name
Caption: The human tissues of **5**  Additional file 5. Supplementary tables
Genes (48): ADARB2 ALDH5A1 ARVCF BNC1 BSPRY CCL4 CCN4 CDC25A CDH1 CDH2 CELA2B CLDN3 CLDN7 CRYAA CXCL16 DAPP1 DNMT3A DNMT3B GAL3ST1 GALNT3 GJB3 GRK2 HTRA1 IFIT1 IGFBP3 ITSN2 MAPK13 MGLL MUC4 NEFL NPR1 NR2F1 OAS1 OLR1 OR7C2 OVOL1 PAQR5 PPIL2 PTGER3 SERPINA3 SLC16A3 SLC6A6 SMAD2 SMAD3 SND1 ST14 SYK TMOD1
